Paper: PMC12735253
Gene lists read by software from the paper's tables and supplementary files (Rummagene). Names were converted to human gene symbols, whatever the organism studied; row order is not kept.

Column: marinedrugs-23-00471.nxml-Table_3-Position
Genes (11): SUPT20H, C6, C7, C3, C2, C5, PLAC8, BBS9, C9, C4A, C12orf57
